Paper: PMC10899210 (part 23 of 25)
Source: Rummagene, which extracts columns of genes from supplementary tables. Genes are given as human symbols even where the study used another organism, and not in the table's order.

Column: 41537_2024_439_MOESM2_ESM.xlsx-Supplementary_Data_File_S8-Unnamed_2037
Genes (20): ABHD6, ACTN2, AREL1, ASAP2, ASCL1, ATP6V1C2, ATRNL1, CCNA1, CNTNAP4, CYFIP1, GCN1, HES1, MAOB, MT1G, NOS1AP, PBX2, SELENOP, SGIP1, UBOX5, ZACN

Column: 41537_2024_439_MOESM2_ESM.xlsx-Supplementary_Data_File_S8-Unnamed_2038
Genes (23): BGLAP, BSN, C2orf72, C5AR1, CAMK2G, CASKIN2, CDK7, CHAD, ELP1, EVC, GINS1, MOSMO, NIFK, NUP210, OPRL1, PAXX, PRUNE1, SPR, TMEM184C, TMEM47, TPX2, UTP14C, WASHC3

Column: 41537_2024_439_MOESM2_ESM.xlsx-Supplementary_Data_File_S8-Unnamed_2039
Genes (22): CBS, CLEC3B, CTTNBP2, EIF2S3B, GPC6, INTS14, MAGEH1, MAP3K11, MCAM, MSANTD4, PRELID3B, RETREG3, SEMA3C, SIK1, SLC24A2, STARD4, TAGLN, TMEM263, TPX2, TRMT10B, VASH2, WNT7B

Column: 41537_2024_439_MOESM2_ESM.xlsx-Supplementary_Data_File_S8-Unnamed_2045
Genes (20): CEP15, CFAP97, DMXL2, DRC4, EBF4, FANCF, INTS14, IRGQ, KCNJ10, LIMD2, NOL4L, PLXNA4, PRR19, RAB4A, SELENOP, SRD5A1, STXBP6, TLR6, TPGS1, UTP4

Column: 41537_2024_439_MOESM2_ESM.xlsx-Supplementary_Data_File_S8-Unnamed_2046
Genes (22): AFDN, CHDH, COL16A1, DNPH1, ELFN2, GINS1, GRIP1, INTS14, MAP3K9, MSRB2, MUTYH, PRR12, PRR19, RABEP1, RGMB, RIC3, SPDYA, TLR5, TMEM38A, TRO, TSPAN15, ZNF462

Column: 41537_2024_439_MOESM2_ESM.xlsx-Supplementary_Data_File_S8-Unnamed_2047
Genes (20): AGPAT4, ARL4C, CACFD1, CHRDL1, DHX16, FAM47E-STBD1, GAREM2, GPR153, GUF1, KIAA1210, KIF3B, LRP8, NELFCD, PPP1R12C, PRUNE1, RABL6, SAP30L, SEC31B, SLC4A4, SLC6A6

Column: 41537_2024_439_MOESM2_ESM.xlsx-Supplementary_Data_File_S8-Unnamed_2048
Genes (22): A2M, AFDN, BLOC1S6, C1orf21, CBARP, COLGALT2, DLG3, DTX1, DUSP14, EIF2S3B, EPB41L4B, FBXW11, FN1, HK2, LRRC46, MTM1, NECTIN1, PBDC1, PELI2, RABGEF1, SNRNP48, SPRN

Column: 41537_2024_439_MOESM2_ESM.xlsx-Supplementary_Data_File_S8-Unnamed_2049
Genes (19): AMOTL1, ASTN2, BEST1, CCNI2, CRACD, DNPH1, FARP1, LANCL2, MDN1, NR2F6, NYNRIN, STARD4, STIMATE, STK39, STT3A, TFAP2C, TMED8, TMEM278, UBE2M

Column: 41537_2024_439_MOESM2_ESM.xlsx-Supplementary_Data_File_S8-Unnamed_2050
Genes (20): ASIC3, ATP6V1C2, ATRAID, C1QTNF3, CDO1, ELFN2, FAM229B, FOCAD, INPP5J, LMBR1L, LYN, MRPL58, MTREX, RAB5A, RARRES2, SEC22B, SLC2A13, SPIRE2, TMEM250, WHRN

Column: 41537_2024_439_MOESM2_ESM.xlsx-Supplementary_Data_File_S8-Unnamed_2051
Genes (20): ATP5MC1, CFAP97, CYP27A1, DRC11, EGLN3, EXOC6B, FBXL7, LDLRAD4, MT1G, RTL5, SCFD1, SGF29, SLN, SQLE, TMEM41B, TRANK1, TRIM36, TRIM39-RPP21, TSC2, UGDH

Column: 41537_2024_439_MOESM2_ESM.xlsx-Supplementary_Data_File_S8-Unnamed_2052
Genes (20): ATP5MC1, CCSER2, CDC45, CDO1, COP1, COQ8B, DIO2, EEA1, EGLN1, FAM229B, FGF14, FOXO6, MS4A7, NKAPD1, PBRM1, PLCB2, PLPP1, RARRES2, SRPRA, XAF1

Column: 41537_2024_439_MOESM2_ESM.xlsx-Supplementary_Data_File_S8-Unnamed_2053
Genes (23): ATAD3B, BRWD1, CDC25A, CDR2L, CNOT9, COX20, FAM161B, GINS2, GNG5B, LARGE1, LIMD2, LRRC23, MCRIP2, PKMYT1, PLPPR5, PODXL, RNF24, SEMA6D, SLC1A1, SLC71A2, SPDL1, USP6NL, WDR90

Column: 41537_2024_439_MOESM2_ESM.xlsx-Supplementary_Data_File_S8-Unnamed_2054
Genes (21): AGFG2, AGPAT4, ALPL, AS3MT, CBS, EEF1G, ERO1A, FZD2, GARIN5A, HSD17B6, ICA1L, LRFN3, LYRM9, MEX3A, MPC1, NIPSNAP2, RASL10B, RILPL2, RIN2, STMP1, TMEM98

Column: 41537_2024_439_MOESM2_ESM.xlsx-Supplementary_Data_File_S8-Unnamed_2056
Genes (19): ALCAM, ATP5MC3, BICD1, CPLX4, CRACD, DLG3, EBF4, GGT5, HENMT1, IZUMO4, MAP3K13, MCC, MPLKIP, PLXNA1, PTPRU, RAI14, RETREG3, SLC2A11, TMEM216

Column: 41537_2024_439_MOESM2_ESM.xlsx-Supplementary_Data_File_S8-Unnamed_2059
Genes (25): ASAP2, BICD2, C1QTNF3, CCDC28B, CHRM3, COLGALT2, DTX1, FMNL3, INAFM1, MRPL57, MSANTD3, NKAIN2, PARM1, PDK3, PKMYT1, RAPGEFL1, RCN1, SELENOI, SEZ6L, SGCE, SIPA1L2, SLC46A1, ST3GAL5, TMEM248, TRO

Column: 41537_2024_439_MOESM2_ESM.xlsx-Supplementary_Data_File_S8-Unnamed_2061
Genes (20): ABHD17C, AMOTL1, ATP5MC1, BUB1B, DNPH1, EML1, EVC, IFT140, KMT5B, LRRC23, MALSU1, MPLKIP, NSD3, OTUB1, PPP1R14C, RETREG3, RTCA, TAP2, TENM4, TNFSF15

Column: 41537_2024_439_MOESM2_ESM.xlsx-Supplementary_Data_File_S8-Unnamed_2062
Genes (20): C2orf72, CEMP1, CEP170B, CPEB2, CXorf66, FN3K, LRIG1, MRAP2, MSANTD4, NOS1AP, PLPPR5, POMZP3, PPP1R1A, PROX1, PSAT1, SLC16A2, TFRC, TNFRSF6B, TOX, TTC28

Column: 41537_2024_439_MOESM2_ESM.xlsx-Supplementary_Data_File_S8-Unnamed_2063
Genes (24): ADIRF, AMOTL1, ATP5MC1, C1orf21, CCDC152, CIMIP2A, CPXM1, E2F2, FAAP100, GLCCI1, H2AC16, IL17RD, KANSL3, KBTBD6, NIPSNAP2, PALLD, PCED1A, RIN3, RNF182, RTCA, SHC3, TBC1D9, TLNRD1, TMEM54

Column: 41537_2024_439_MOESM2_ESM.xlsx-Supplementary_Data_File_S8-Unnamed_2064
Genes (23): ARHGEF10, ARHGEF25, CD276, CDK19, DLL3, DMAC1, DMXL2, DNPH1, DOCK4, EGLN1, EML1, EPHA7, FANCF, NEURL1B, PGAP4, RAP1A, RILP, SNCAIP, STK39, TLCD4, TOX3, TRIM33, TTK

Column: 41537_2024_439_MOESM2_ESM.xlsx-Supplementary_Data_File_S8-Unnamed_2066
Genes (25): ADHFE1, ANTXR1, CNR1, CRACD, EDEM1, EFNB2, FAM110B, GALNT13, GAREM1, GPC4, MRPL45, PLPPR5, PPL, PTPRM, RGS14, SHISAL1, SLC16A2, SLC1A1, SLC29A4, SULT4A1, TMEM114, TTC9, UFD1, ZEB1, ZNF711

Column: 41537_2024_439_MOESM2_ESM.xlsx-Supplementary_Data_File_S8-Unnamed_2067
Genes (20): A2M, C7orf25, CCN2, CDK5RAP2, COQ8B, CRACD, DSC1, ELOA, ERO1A, MRPL58, MTERF2, POC1A, PODXL, RAPGEF6, SLC4A10, SOX3, SPDYA, SYNC, TBC1D9, TEPSIN

Column: 41537_2024_439_MOESM2_ESM.xlsx-Supplementary_Data_File_S8-Unnamed_2068
Genes (20): BCL11A, CASKIN2, CCDC3, COL5A3, DNPH1, EBI3, EXOC6B, FAM229B, GPR12, LRP8, MAP4K2, MPC2, NRG2, NSD3, PAK5, PRXL2B, S100A1, TMEM98, TTLL1, ZNF419

Column: 41537_2024_439_MOESM2_ESM.xlsx-Supplementary_Data_File_S8-Unnamed_2069
Genes (19): CAPN3, DUSP26, E2F2, FAM47E, FN3K, FNDC5, KIF17, KMT5A, LRP6, MEX3A, MRPL58, RMND5A, SELENOP, SHROOM1, SLC16A2, TPGS1, TRIM3, ZMAT4, ZNF23

Column: 41537_2024_439_MOESM2_ESM.xlsx-Supplementary_Data_File_S8-Unnamed_2071
Genes (23): AMDHD2, ASIC1, CIB2, DNAJB5, DRAXIN, INTS14, KANSL2, KLHL35, LYAR, MINDY1, MPC1, NDOR1, NLRC4, NYNRIN, RAP2A, RASL11B, SHC3, SHROOM2, SPEG, STMP1, TMEM248, TRIM39-RPP21, TTC9

Column: 41537_2024_439_MOESM2_ESM.xlsx-Supplementary_Data_File_S8-Unnamed_2073
Genes (19): ANTXR1, BBS7, CAVIN1, CDRT4, DNAJC18, ENAH, FXYD7, GPATCH11, GRK2, JADE1, JAG2, MALT1, RALBP1, RGMB, SLC16A2, TAFA2, TMEM278, TRAF4, TRIM39-RPP21

Column: 41537_2024_439_MOESM2_ESM.xlsx-Supplementary_Data_File_S8-Unnamed_2075
Genes (22): ARHGEF4, CDR2L, CEP170B, CMTM4, DGKA, EFS, ELOVL4, FAM169A, FAM229B, HACD2, JAKMIP1, LY96, MSANTD3, NEURL1B, PPP1R13B, PYM1, RAB8B, RASL11B, RETREG3, STX6, TBX18, TLNRD1

Column: 41537_2024_439_MOESM2_ESM.xlsx-Supplementary_Data_File_S8-Unnamed_2076
Genes (19): ABHD17A, AFAP1L2, CCDC88C, CDC7, CHD8, CISD3, FLNC, KMT2E, MTMR9, NPR2, OR2A4, PIDD1, PTPRU, PWP2, RABIF, RALGPS1, RASL10B, RMDN3, STT3A

Column: 41537_2024_439_MOESM2_ESM.xlsx-Supplementary_Data_File_S8-Unnamed_2078
Genes (19): AMDHD2, CNFN, COLEC12, ELFN2, EPHA1, FAAP100, FAT1, GPR153, KMT2E, KYAT1, MICU2, NES, OSBPL7, PLS3, RAB29, RPS9, SHISA2, SVBP, USP53

Column: 41537_2024_439_MOESM2_ESM.xlsx-Supplementary_Data_File_S8-Unnamed_2080
Genes (19): ABHD17A, ARL4A, CAPN5, CDK14, CFAP36, CYSTM1, DOK6, DTX1, EFNB2, ERBB3, KMT2A, NRN1, NSMCE3, PYGM, RNASE4, RPS15A, SLC1A1, SOX9, TOR2A

Column: 41537_2024_439_MOESM2_ESM.xlsx-Supplementary_Data_File_S8-Unnamed_2081
Genes (26): ADCYAP1, APOLD1, BORCS7, CDH11, CDH23, CIPC, CRH, EGLN1, EPB41L4B, FN1, GPR153, KCNB1, MAMLD1, MRPL58, NDUFAF8, NXPH3, RAG1, RPS20, RTCA, SLC2A11, SLITRK2, TPGS1, TSPAN18, TYSND1, ZBTB47, ZCCHC14

Column: 41537_2024_439_MOESM2_ESM.xlsx-Supplementary_Data_File_S8-Unnamed_2082
Genes (20): ADAMTS1, CABLES1, CDK14, CEP170B, ELP1, GINS1, KCNAB2, KCNRG, KPTN, LTBP1, MTFR1L, PPP2R3A, RASL11B, RNF144A, SLC30A1, SPON1, UBAC1, VCPKMT, VTN, ZSWIM7

Column: 41537_2024_439_MOESM2_ESM.xlsx-Supplementary_Data_File_S8-Unnamed_2083
Genes (19): DTNB, EIF2S3B, FAM217B, FBXL6, IGIP, LDLRAD4, LNX2, LRRC49, MACROD1, MT1G, PIK3R3, PLK3, RAD51, SEMA6C, SLC1A1, SRGAP2B, THBS4, UBTD2, ZNF532

Column: 41537_2024_439_MOESM2_ESM.xlsx-Supplementary_Data_File_S8-Unnamed_2085
Genes (21): BGN, C11orf87, CBX4, COL6A1, CTSL, FKBP10, GNAI1, GPR153, KCNRG, LRRC49, LRRC4C, MTERF3, NECAB3, NSD3, PLCXD3, PLXNA1, RAD51AP1, SEC14L6, TMA7, UBTD2, ZSWIM8

Column: 41537_2024_439_MOESM2_ESM.xlsx-Supplementary_Data_File_S8-Unnamed_2086
Genes (22): ANAPC15, ANLN, ASTN2, ATG101, ATP5F1E, CAVIN1, CCN1, EPHA7, ETV5, IL17RD, MACO1, MAPKBP1, MFGE8, MRPL58, NUP214, RAD54B, RETREG3, RTN4RL1, SMIM15, SRPK3, TIAM1, WDR19

Column: 41537_2024_439_MOESM2_ESM.xlsx-Supplementary_Data_File_S8-Unnamed_2087
Genes (20): ASTN2, BLM, BRD3OS, CCDC24, CRACD, EEF1AKMT1, ERG28, GAS2L3, GUCY1B1, KIAA1755, KIF13B, MFGE8, NOS1AP, SLC22A4, SPDYA, STOX2, TIMM21, TMEM163, UNC93B1, WBP1L

Column: 41537_2024_439_MOESM2_ESM.xlsx-Supplementary_Data_File_S8-Unnamed_2090
Genes (23): ADGRB3, ADGRL3, ADRA2A, ASRGL1, CLEC4G, COLGALT1, CYP4V2, DDX19B, EIF2S3B, ERLN, GRK5, LDLRAD4, LFNG, NTMT1, PACSIN3, POMK, PSMB8, RASGEF1A, RIDA, RMP64, SH2D3C, SLC16A9, TMEM121

Column: 41537_2024_439_MOESM2_ESM.xlsx-Supplementary_Data_File_S8-Unnamed_2091
Genes (20): AIF1, ALPL, ASPM, BICRA, COP1, CSDC2, DUSP4, EFTUD2, ELFN2, ELOA, EPHA7, FN1, KCNK3, LAMP5, NSD3, PIDD1, RCC1, SLC7A14, SLC7A8, ZNF711

Column: 41537_2024_439_MOESM2_ESM.xlsx-Supplementary_Data_File_S8-Unnamed_2092
Genes (21): ATP5MC2, ATP5MF-PTCD1, CFAP36, COL4A1, CRHBP, CSNK1A1, CTSL, DISP2, ELFN2, FAM222B, GPR153, IKBKE, KIAA1549, MICA, MRPL57, MYRIP, NRARP, PLXNB3, PRCD, RNF112, SAP25

Column: 41537_2024_439_MOESM2_ESM.xlsx-Supplementary_Data_File_S8-Unnamed_2093
Genes (21): AS3MT, ATF5, COL26A1, CRTAC1, DCAF1, EIF3K, GATM, GTSE1, MARF1, MT1F, NDP, NIPSNAP2, PINLYP, PLS3, PTPN4, RAN, SLC16A2, SNX22, SUCO, TRMT1L, ZPR1

Column: 41537_2024_439_MOESM2_ESM.xlsx-Supplementary_Data_File_S8-Unnamed_2094
Genes (20): ACAT2, CDC7, CTTNBP2NL, EDNRB, EMC4, FLRT2, HOOK3, KCNAB3, KMT2E, LRRC75B, MEIS2, NDP, PLPP5, PRAMEF20, RGMB, SEMA6C, SLC2A11, VPS37D, XPO1, ZW10

Column: 41537_2024_439_MOESM2_ESM.xlsx-Supplementary_Data_File_S8-Unnamed_2095
Genes (22): ABTB2, ANKDD1A, ATP5MC1, ATP6V1C2, CA8, FAM217B, GRK3, MAPK11, MEX3A, PAQR4, PLPP1, PLPP7, PPM1J, RANBP3, RILPL1, SMIM13, TAF4, TMEM98, USP27X, WBP1L, WNK2, ZNF23

Column: 41537_2024_439_MOESM2_ESM.xlsx-Supplementary_Data_File_S8-Unnamed_2097
Genes (20): ALPK3, ATP6AP2, ATRAID, BORCS5, CAMSAP3, CEP170B, DOHH, DRAM2, EIF2S3B, ELOA, IGSF3, KCNIP4, RAB5C, SLC45A1, TAC1, TMA7, TMEM184C, TRMT10C, TSPOAP1, ZGLP1

Column: 41537_2024_439_MOESM2_ESM.xlsx-Supplementary_Data_File_S8-Unnamed_2100
Genes (21): ACKR1, AIMP1, CLASRP, IGIP, IL17RA, KDM5D, KLF15, LRFN3, LRIG1, MRPL58, MTCL2, MYO1F, NBPF1, PARD3, PGAP4, PRUNE1, RETREG3, RTL6, TLN2, UBALD1, ZFP90

Column: 41537_2024_439_MOESM2_ESM.xlsx-Supplementary_Data_File_S8-Unnamed_2101
Genes (21): ABHD17A, ADAMTS13, ASIC1, CA4, COX14, CTCF, EMC9, ETV5, FUT8, HPF1, KMT5A, PTPRCAP, RPA4, RPP25L, SHISAL1, SOWAHA, TMEM98, TRO, UBE2T, ZNF251, ZNF827

Column: 41537_2024_439_MOESM2_ESM.xlsx-Supplementary_Data_File_S8-Unnamed_2102
Genes (22): ATCAY, CACNA2D1, CCDC3, CNOT11, CSDC2, FLRT2, LHFPL6, MAOB, MED28, NIT2, PPP1R14C, PRR11, RAB11FIP5, SEMA4G, SLC23A3, SLC4A10, SPATC1L, STK39, SYVN1, TMEM245, USP9Y, ZBTB41

Column: 41537_2024_439_MOESM2_ESM.xlsx-Supplementary_Data_File_S8-Unnamed_2103
Genes (19): AMER2, ATP5MC1, ATXN2L, CCDC184, CCDC88A, CFAP90, DTD2, EMX1, GPR173, MAPK11, MRC2, NRG3, PTPRO, RAD52, RETREG3, SLC71A1, SQLE, TSPAN11, ZNF711

Column: 41537_2024_439_MOESM2_ESM.xlsx-Supplementary_Data_File_S8-Unnamed_2108
Genes (20): CCDC71L, CLASP2, DMTN, ERO1B, EVC, FAF2, FHOD3, GPR173, GRIA4, HEATR3, LRRD1, MIER2, PCSK2, PLPP3, PPP2R2D, PRAG1, RAB39B, STUM, TMEM150A, TSPOAP1

Column: 41537_2024_439_MOESM2_ESM.xlsx-Supplementary_Data_File_S8-Unnamed_2109
Genes (25): ANTXR1, C2CD2, CCNI2, COL26A1, DNAJB5, EPHA7, IL37, KNOP1, LRIG1, MRGBP, MXD3, NEGR1, PACSIN1, PCSK2, RLBP1, SHC2, SLC1A1, SLF2, SOX21, TACC3, TMEM35B, TPGS1, TRIM39-RPP21, WASHC5, ZBED11

Column: 41537_2024_439_MOESM2_ESM.xlsx-Supplementary_Data_File_S8-Unnamed_2110
Genes (19): CDK7, CTSL, DCPH1, EVC, HTRA1, LRCH2, MAPK10, MFGE8, NOVA1, OPLAH, PLXNA4, PTPN13, PTPN4, SLC25A33, TIMM21, TMEM94, TRIM69, UGT1A6, UNC80

Column: 41537_2024_439_MOESM2_ESM.xlsx-Supplementary_Data_File_S8-Unnamed_2111
Genes (21): COL1A2, DTD2, EMC8, ETNPPL, HPF1, INS-IGF2, MALSU1, NKAPD1, NUDT10, PINLYP, PLA2G4C, PPP4R3A, RBSN, SAMD4A, STK39, STRIP1, SUV39H1, TGFB3, THOC1, TRIP12, ZDHHC14

Column: 41537_2024_439_MOESM2_ESM.xlsx-Supplementary_Data_File_S8-Unnamed_2113
Genes (19): ADIRF, ATG101, ATP5MC3, CHST8, COQ8B, CTPS1, DEF6, E2F4, EDRF1, MRM2, MRPL57, NIF3L1, PRR12, RAPGEFL1, SH3PXD2B, SORBS2, VPS37D, ZNF248, ZNF711

Column: 41537_2024_439_MOESM2_ESM.xlsx-Supplementary_Data_File_S8-Unnamed_2114
Genes (19): ADGRL2, ATP5MF-PTCD1, CBS, DUSP26, ECPAS, HBA2, LAMP5, MFSD2A, NSMCE3, PDPN, PODXL, RBBP5, RFTN2, SH3PXD2B, SMARCA1, SOX9, WDR73, ZGLP1, ZNF248

Column: 41537_2024_439_MOESM2_ESM.xlsx-Supplementary_Data_File_S8-Unnamed_2115
Genes (18): CFAP97, CMTM4, FEM1A, KIF2C, MT1H, NOP9, NSD3, PACSIN3, PLPPR5, POPDC3, POU3F3, PRDM2, PRUNE1, SEMA4G, STEAP3, VPS37D, ZC2HC1A, ZNF385B

Column: 41537_2024_439_MOESM2_ESM.xlsx-Supplementary_Data_File_S8-Unnamed_2116
Genes (19): AK4, ALDH1B1, ATP5MC1, BMPR1B, EPS8L2, HNRNPM, IGF2, MFGE8, PRR18, RCE1, SC5D, SLC1A1, SMARCB1, SNX30, SOWAHA, TEKTIP1, TMEM121B, TMEM97, ZNF711

Column: 41537_2024_439_MOESM2_ESM.xlsx-Supplementary_Data_File_S8-Unnamed_2117
Genes (21): ACAT2, CPXM1, CYFIP1, ECRG4, EIF2S3B, FMNL1, GRID1, HPF1, LRRD1, MYO18A, RARB, ROBO3, SLC16A2, SLC71A1, SP3, SRPX, TLNRD1, TRMT10C, USP54, VCAN, ZSWIM8

Column: 41537_2024_439_MOESM2_ESM.xlsx-Supplementary_Data_File_S8-Unnamed_2119
Genes (27): A2M, ARG1, BCAR1, CNOT9, DLG3, DNAJB5, DTD2, ELOVL4, EMC8, FAM217B, FNDC10, GATM, GKAP1, GSDMB, MFGE8, MMP9, NEURL1B, NRXN3, NUDT10, PYM1, RASL11B, SLC16A2, SMIM20, TIMM29, TSPAN18, URI1, WHR1

Column: 41537_2024_439_MOESM2_ESM.xlsx-Supplementary_Data_File_S8-Unnamed_2120
Genes (24): ALCAM, ASRGL1, BRD3OS, CCDC184, COLGALT2, EGLN1, FAM219B, GDF10, GPR153, GPSM2, HACD2, MAN1C1, MAPK12, MMP15, MNAT1, MOCS1, MSANTD3, POLR1C, PPP2R2D, PYCR1, RNF115, SAC3D1, SOX9, TSPAN15

Column: 41537_2024_439_MOESM2_ESM.xlsx-Supplementary_Data_File_S8-Unnamed_2121
Genes (19): BORCS6, CCDC88A, DIP2C, ECM1, FAM217B, HUNK, JAG2, KCNA2, KYAT1, LARGE1, MDM4, NR5A2, PBX2, PCED1A, PRR11, RILPL1, SLC17A5, SLC2A6, SLC52A2

Column: 41537_2024_439_MOESM2_ESM.xlsx-Supplementary_Data_File_S8-Unnamed_2124
Genes (21): AFDN, AURKA, AXIN2, BMP7, CIB2, DNAJB5, FAM229B, FGF14, FIMP1, GATD1, HACD2, IL33, JADE3, LRFN3, OPLAH, PTGFRN, SLC35B4, SNW1, TBC1D4, TESPA1, ZBTB47

Column: 41537_2024_439_MOESM2_ESM.xlsx-Supplementary_Data_File_S8-Unnamed_2126
Genes (20): ACSS2, ATP5MC3, CDKN1A, CRMP1, DGCR6, DTX1, ELFN2, KRTAP21-2, KYAT3, LRIG1, MMD2, MSANTD4, MTUS1, NEUROD4, SALL1, TNFRSF1B, TNXB, TRAP1, UBE2C, ZPR1

Column: 41537_2024_439_MOESM2_ESM.xlsx-Supplementary_Data_File_S8-Unnamed_2127
Genes (24): ACTN2, ADGRB1, CORO7, CTSL, CTTNBP2, DRC11, EEF1AKMT1, HEPH, KCNRG, KLHDC8A, KRTAP2-4, MAPK11, NOL4L, NOMO1, OIP5, OSER1, PRDX3, PTPN6, SLC12A7, SRD5A1, ST3GAL2, TAFA1, TRAF1, WFDC1

Column: 41537_2024_439_MOESM2_ESM.xlsx-Supplementary_Data_File_S8-Unnamed_2128
Genes (21): ABHD17C, ASAP3, ASF1B, CDC7, CLEC2B, CLTB, DIPK1C, HACD2, IGIP, KMT2E, NDC80, PABPC1L, PGAM2, RABIF, RASL10B, SRD5A1, UTP4, VPS35L, WFIKKN1, ZCCHC14, ZNF134

Column: 41537_2024_439_MOESM2_ESM.xlsx-Supplementary_Data_File_S8-Unnamed_2129
Genes (21): ACTN2, ADGRA3, ARL4D, ATF2, CDK20, CHST11, CMTM4, CYBA, DGKA, EID1, ENOX1, FIMP1, HHIPL1, HNRNPCL1, MCAM, MOB3B, PAK5, PLPPR5, TRO, TTLL1, ZNF865

Column: 41537_2024_439_MOESM2_ESM.xlsx-Supplementary_Data_File_S8-Unnamed_2130
Genes (19): BORCS8, BRINP2, CEBPA, CHRDL1, COX20, EME2, ENTREP1, HACD2, NES, NOP9, OSBPL7, PPP1R3C, PTGFRN, PTPRK, RIMKLA, RNF40, SEMA3C, SH3PXD2B, TIMM10B

Column: 41537_2024_439_MOESM2_ESM.xlsx-Supplementary_Data_File_S8-Unnamed_2131
Genes (21): ACAT2, AFDN, ANKDD1A, ARHGEF10, ATP5MF-PTCD1, BLTP3B, CARMIL3, CBS, DCHS1, DDIT3, DOC2B, KDM5A, LFNG, LRIG1, NAPRT, RBSN, RGS20, SHC2, TMEM258, UBTD2, ZBTB12

Column: 41537_2024_439_MOESM2_ESM.xlsx-Supplementary_Data_File_S8-Unnamed_2132
Genes (22): ADIRF, C17orf100, CATSPER2, CTTNBP2, DESI1, DGCR6, HNRNPU, LHFPL6, MORF4L1, MRPL58, NUDT10, PIP4P2, RBSN, RETREG3, SLC1A1, SLC43A2, SNED1, SPAG5, TMEM47, TOP1, TTLL5, VSTM2A

Column: 41537_2024_439_MOESM2_ESM.xlsx-Supplementary_Data_File_S8-Unnamed_2133
Genes (19): ARID3B, AURKA, CAMSAP3, CYFIP1, ECPAS, EHD2, IQCK, NKRF, NSD2, OXLD1, PIM2, PPP1R13B, PRKCD, SFRP1, SOX9, SQLE, TOP2A, TSPOAP1, ZNF532

Column: 41537_2024_439_MOESM2_ESM.xlsx-Supplementary_Data_File_S8-Unnamed_2134
Genes (21): ABCC8, ABHD17B, ADGRL3, ANTXR1, CACNA1G, CISD3, CNOT1, CREG1, FIMP1, GATM, GON7, GPR137B, HECTD4, HSPB8, LAMTOR4, MVB12B, PLPP1, RETREG3, SIPA1L2, TPGS1, ZDHHC22

Column: 41537_2024_439_MOESM2_ESM.xlsx-Supplementary_Data_File_S8-Unnamed_2135
Genes (21): ADGRB3, CDK1, DPAGT1, EEF1D, EPHA7, GON7, HPF1, KIF4A, LAMP5, LHFPL6, MANSC1, MRPL58, PIGZ, PLXNC1, PPM1J, SLC29A2, SLC68A1, SRPRA, STMP1, THAP10, TRAF2

Column: 41537_2024_439_MOESM2_ESM.xlsx-Supplementary_Data_File_S8-Unnamed_2136
Genes (23): AATF, ABCG2, DNTTIP2, DTX1, EVI2A, FGF18, IRGQ, JCAD, LIMCH1, LUC7L, MELK, MSANTD4, PPP1R3C, RPP25L, RYBP, S1PR5, SLC39A10, SMIM29, SUCO, SYNC, TRNP1, UBTD2, ZNF30

Column: 41537_2024_439_MOESM2_ESM.xlsx-Supplementary_Data_File_S8-Unnamed_2137
Genes (23): ATP5MF-PTCD1, ATP6V1C2, BIRC6, CCDC3, CETN3, CRABP2, EXOC5, FABP3, FGF2, FNDC4, HDAC2, KCNJ16, LIFR, MAP1LC3B2, MSANTD3, NELFE, PLPP1, PNMA5, RYBP, SMIM14, SPDYA, SPR, UBAP1L

Column: 41537_2024_439_MOESM2_ESM.xlsx-Supplementary_Data_File_S8-Unnamed_2139
Genes (23): ANKRD23, DIO2, ETFRF1, FEN1, FHOD3, FLRT2, FOXO6, KCNMA1, MICU3, MINDY2, NBEA, NECTIN1, NR1H2, PPIH, PRR12, PTPRF, RBSN, RETREG3, RND3, SLC16A2, SMIM45, SPATA2L, ZNF439

Column: 41537_2024_439_MOESM2_ESM.xlsx-Supplementary_Data_File_S8-Unnamed_2140
Genes (25): ABHD17A, ACAT2, ATP6V1C2, BRMS1L, DPAGT1, DTL, EMC4, FAAP100, FIMP1, GPC2, IFITM10, IRF2, NALF1, NSD3, PPP4R4, PSMC5, PTGR2, RASL10B, RHNO1, SLC37A4, SOWAHC, TPGS1, TRIM39-RPP21, VANGL2, ZACN

Column: 41537_2024_439_MOESM2_ESM.xlsx-Supplementary_Data_File_S8-Unnamed_2141
Genes (20): AMER2, ATP5MC1, C17orf58, DUSP4, ELN, HILPDA, MARK1, NOL4L, NR4A2, PARM1, PDGFD, PHF21B, SHARPIN, SLC3A1, SLF1, SMARCA1, TOX3, TTC9B, ZFP90, ZNF540

Column: 41537_2024_439_MOESM2_ESM.xlsx-Supplementary_Data_File_S8-Unnamed_2143
Genes (21): BOC, BORCS6, DNPH1, DONSON, ELN, ERO1A, GLCE, HACD2, MAPK7, MAX, MRPL57, MRPL58, MYORG, PANK4, PARVA, PCNT, RASL10B, SAPCD2, SMARCA1, TIMM21, ZCCHC14

Column: 41537_2024_439_MOESM2_ESM.xlsx-Supplementary_Data_File_S8-Unnamed_2144
Genes (23): ADGRB1, BRD8, CDK14, ELP1, ETFRF1, FAM229B, GNG13, GPAT4, IGIP, MED28, MINDY1, NANOS3, NCAM2, OSBPL11, PLPP1, PRUNE1, PRXL2B, SCT, SRGAP2B, TAGLN, TARDBP, TCEAL9, TEDC1

Column: 41537_2024_439_MOESM2_ESM.xlsx-Supplementary_Data_File_S8-Unnamed_2145
Genes (19): ADGRL2, ATP5MC1, CKAP2L, CNOT9, DTL, GPR173, GSE1, LAMP5, PARP4, PCSK1, PIEZO1, PTPRD, TADA3, TAGLN, TAP2, TBPL1, THAP12, TMEM38A, WASHC5

Column: 41537_2024_439_MOESM2_ESM.xlsx-Supplementary_Data_File_S8-Unnamed_2147
Genes (19): C2orf72, FHOD3, GALNT6, HACD2, HSPB8, JMJD1C, KMT5B, MAP1LC3B2, MTFR1L, NES, NXPH3, PAM, PYM1, SLC29A4, SOX9, SPACA6, SPRN, SRD5A1, TIMM21

Column: 41537_2024_439_MOESM2_ESM.xlsx-Supplementary_Data_File_S8-Unnamed_2148
Genes (27): AMER2, BTBD8, C2orf72, CHRDL1, CIPC, ECPAS, EIF2S3B, ELN, EPB41L4B, GPR153, ITGA3, KCNA4, KCNK4, LIMS2, MTFR1L, MXD3, PCDHAC1, PRMT8, PTGFRN, PYM1, SOWAHA, SYT12, TICAM1, TMEM248, TPGS1, TRIP10, WBP1L

Column: 41537_2024_439_MOESM2_ESM.xlsx-Supplementary_Data_File_S8-Unnamed_2150
Genes (22): ACTA2, ALKBH4, ATP6V1C2, CASTOR1, COL3A1, COP1, DDX4, DISP3, ETNPPL, FOXRED2, HSPB2, LDB2, MAL2, NR0B2, PCNX2, RTRAF, S100A1, SGIP1, SPDYA, WHR1, ZMAT1, ZWINT

Column: 41537_2024_439_MOESM2_ESM.xlsx-Supplementary_Data_File_S8-Unnamed_2152
Genes (19): ADRA1B, ARC, ATP6V1C2, CACFD1, CACNA2D2, CD276, CIB2, FBXL6, FLRT3, KMT5A, MSANTD4, NFKBIB, NIFK, PURA, RPL14, SPDYA, TMEM248, TMEM94, UBALD1

Column: 41537_2024_439_MOESM2_ESM.xlsx-Supplementary_Data_File_S8-Unnamed_2153
Genes (22): ARRB1, ASAP2, CCDC86, COL4A1, DYRK1A, ELFN2, FAT1, FOLH1, GNG5B, GPIHBP1, LCE2B, LRRN2, MACO1, MSANTD2, PCNX4, PIK3R3, RBP4, RTKN, SLN, SRGN, TMEM94, TRPM3

Column: 41537_2024_439_MOESM2_ESM.xlsx-Supplementary_Data_File_S8-Unnamed_2154
Genes (20): CDO1, CLCA1, EBF4, GPR153, HECTD4, HPF1, INKA2, PALLD, PLXNA3, PRMT2, RIC3, SDE2, STRIP2, TCEAL1, TM6SF1, TMEM248, TOMM40L, TRMT10C, UBAP1L, ZNRF3

Column: 41537_2024_439_MOESM2_ESM.xlsx-Supplementary_Data_File_S8-Unnamed_2155
Genes (19): C2CD2, CCNB2, CCNY, CYBA, ECPAS, HBG1, HSPB8, KCNRG, MRAP2, MSANTD3, NADK2, NCOA2, NEURL1B, PHGDH, PPT2, SLC25A14, SMIM15, TMEM268, ZNRF3

Column: 41537_2024_439_MOESM2_ESM.xlsx-Supplementary_Data_File_S8-Unnamed_2160
Genes (20): ATP2B3, ATP5MF-PTCD1, C2orf81, COA7, CPM, IL19, KPTN, NEURL1B, NRG2, NT5DC3, PBDC1, PPP4R3B, PRUNE1, PSMC3IP, RIDA, SMO, TPGS1, TRIM39-RPP21, TTLL1, UTP4

Column: 41537_2024_439_MOESM2_ESM.xlsx-Supplementary_Data_File_S8-Unnamed_2161
Genes (20): ASRGL1, C1orf146, EIF4E2, HNRNPCL1, ISLR, KCNH2, KDM5D, LRATD1, MIER2, MRO, NOL4L, OSER1, P3H4, PCED1A, RSPH9, RXRB, STAC2, TIMM21, TRPC1, TXNDC16

Column: 41537_2024_439_MOESM2_ESM.xlsx-Supplementary_Data_File_S8-Unnamed_2163
Genes (20): ADCY1, AGO1, BTBD8, HES5, KCTD8, LRRD1, MEX3A, MYCN, NR2E3, NSMCE3, P3H1, PLS3, RHOXF1, SLC35F3, SLC3A1, ST6GALNAC5, STRIP1, TUBGCP2, WWTR1, ZNF865

Column: 41537_2024_439_MOESM2_ESM.xlsx-Supplementary_Data_File_S8-Unnamed_2165
Genes (21): ALCAM, CAMSAP3, CCDC163, CELF6, CLMP, CPSF3, CSK, CYBA, DESI1, DESI2, HS3ST1, NDUFAF8, NEXMIF, NXPH3, PARVG, PCNX4, PRR7, PTPRF, RPTOR, SLC16A2, TMEM248

Column: 41537_2024_439_MOESM2_ESM.xlsx-Supplementary_Data_File_S8-Unnamed_2167
Genes (25): ACY1, CCN1, CHRNB2, DNAJB5, DTX1, ECHDC2, ECPAS, ETNPPL, FGF12, FIMP1, HEYL, KANSL2, LRCH2, MANSC1, NSMCE3, POLR2D, POMZP3, PTGFRN, RLIM, SCUBE1, SHISAL1, SRGAP2, UBE3C, URI1, WDR7

Column: 41537_2024_439_MOESM2_ESM.xlsx-Supplementary_Data_File_S8-Unnamed_2168
Genes (20): ABHD17A, ALPL, BSPRY, CHST7, DCAF1, DICER1, DIPK1B, EGLN1, FAM219B, FKBP1C, GCN1, HENMT1, ISL1, KCNG1, MLF1, PARM1, PAXX, PCYOX1L, SLC16A14, TMIE

Column: 41537_2024_439_MOESM2_ESM.xlsx-Supplementary_Data_File_S8-Unnamed_2169
Genes (25): ADGRL2, AMH, ATP5F1E, ATP5MF-PTCD1, CACNA2D1, CLMP, DENND2A, DEPDC1B, DRICH1, ECPAS, EEIG2, FAM229B, FMNL1, GJA1, JCAD, LDB1, NLRP3, PPP4R3A, PRSS27, SELPLG, TMEM248, TMEM258, TRO, TRPM3, ZNF251

Column: 41537_2024_439_MOESM2_ESM.xlsx-Supplementary_Data_File_S8-Unnamed_2170
Genes (23): ABRACL, ALMS1, CISD3, ELF2, ELOC, FIMP1, FKBP1C, GADD45G, GSTM3, IGF2, IGFBP4, LHFPL6, LIFR, NABP2, ROBO1, SLC7A10, SMIM18, SUCO, TCF19, TLR2, TTLL1, VCF1, VCX3B

Column: 41537_2024_439_MOESM2_ESM.xlsx-Supplementary_Data_File_S8-Unnamed_2172
Genes (22): BRINP2, CCNA1, CUL9, ELFN2, EPCAM, FAM209A, LHFPL6, MRPL17, MT1F, NES, NSD2, PAXX, PCP4L1, PIAS2, RAB29, RILPL2, SGF29, STAU1, TCEAL9, TTBK2, WNT3, ZFTA

Column: 41537_2024_439_MOESM2_ESM.xlsx-Supplementary_Data_File_S8-Unnamed_2173
Genes (20): AGO4, ARG2, BLOC1S6, CNTROB, ECPAS, EFNB2, FAM43B, FZD3, GATD1, GPR153, NPR2, NTRK3, OSBPL7, RFLNB, RPS6, SMPD3, STRIP1, SYBU, TBC1D10A, TMEM98

Column: 41537_2024_439_MOESM2_ESM.xlsx-Supplementary_Data_File_S8-Unnamed_2175
Genes (25): ASB1, ATP6V1C2, CACHD1, CHST8, CMTM4, FAM229B, HIGD1B, KLF12, MOCS1, MSANTD3, NBEA, NHERF4, PCDH1, PODXL, RNF182, RPS6KB1, RYR2, SLC25A27, SLC29A4, SLC3A1, SNX22, SYTL5, TIMM21, TMEM248, TULP4

Column: 41537_2024_439_MOESM2_ESM.xlsx-Supplementary_Data_File_S8-Unnamed_2176
Genes (24): AP2A1, ASRGL1, C17orf58, CDC45, CDK14, CDK19, CLBA1, CLEC11A, CTSL, DOC2B, DRC4, KMT2A, LRIG1, MRPL57, NDC1, NOP9, NOVA2, RBM12, RILPL2, SLC3A1, SMPD3, TRO, UBTD2, WAPL

Column: 41537_2024_439_MOESM2_ESM.xlsx-Supplementary_Data_File_S8-Unnamed_2179
Genes (21): ARC, COX20, DRC4, FAM209A, FIMP1, GTF2H5, LARGE1, NECTIN1, OPHN1, PLXNA1, SPC25, TBC1D16, TMEM240, TMEM268, TMEM47, TMEM97, TRAF3, TRIM39-RPP21, UBTD1, UNC45A, ZACN

Column: 41537_2024_439_MOESM2_ESM.xlsx-Supplementary_Data_File_S8-Unnamed_2181
Genes (22): ACTN2, APLN, ATP5MF-PTCD1, CDCA8, CFDP1, DST, EMC4, FAM219B, HDC, INTS11, KATNAL1, MTERF3, NTS, OIP5, PLCB1, RASL11B, SPDYA, STRIP1, TMEM151B, TULP4, UBE2T, ZACN

Column: 41537_2024_439_MOESM2_ESM.xlsx-Supplementary_Data_File_S8-Unnamed_2182
Genes (19): ALYREF, APLN, DHX34, GAREM2, HNRNPCL1, HUWE1, LARGE1, MRGBP, PLCH2, RGS12, RIPOR1, SMC4, SPDYA, STARD4, STMP1, TMEM204, TRO, TYMP, ZC2HC1A

Column: 41537_2024_439_MOESM2_ESM.xlsx-Supplementary_Data_File_S8-Unnamed_2183
Genes (21): ARMC5, ASIC1, CCDC3, COLGALT1, CSDC2, DIRAS3, HOOK1, KLHL42, NCAPD2, NOS1AP, NOTCH3, NSMF, PKMYT1, PLXNA1, RPN1, SLC2A11, SMARCA1, SPATA2L, SRGAP2, TANC2, UBTD2

Column: 41537_2024_439_MOESM2_ESM.xlsx-Supplementary_Data_File_S8-Unnamed_2184
Genes (20): AFF3, ATP5F1E, ATP5ME, BBS7, CENPW, CNOT9, COL6A1, DDR1, DTX1, EFS, EIF4A3, ELOC, FEN1, HLA-DRB1, NSMCE3, PPP1R14C, PRELP, RAD23A, TCTN1, TLCD5

Column: 41537_2024_439_MOESM2_ESM.xlsx-Supplementary_Data_File_S8-Unnamed_2186
Genes (21): ALAS2, ATP6V1C2, CCNI2, CYSTM1, FZD3, GINM1, INTS11, LIFR, LRRC20, MAPK11, MIMS2, PCNX3, RAB10, RFTN2, RND3, RORB, RPS18, SLC25A40, SMPD3, TESC, ZNF415

Column: 41537_2024_439_MOESM2_ESM.xlsx-Supplementary_Data_File_S8-Unnamed_2187
Genes (20): ADGRL2, AGO4, ARHGAP33, ATP6V1C2, CDH24, CDK14, CEP170B, CRHR1, IVNS1ABP, LPL, LYPLAL1, MTMR7, NEURL1B, PDE10A, SPDYA, TIMM21, TLN2, TMEM268, UNC5B, USP13

Column: 41537_2024_439_MOESM2_ESM.xlsx-Supplementary_Data_File_S8-Unnamed_2190
Genes (23): ARC, C2orf72, CACHD1, CAMSAP3, COP1, CTSL, EFCAB14, ETNPPL, ITIH5, LCE1B, LENG1, LIMD2, NEK1, NEURL1B, PDCD4, PIR, RASA3, RAVER2, RNF182, SOX5, TMEM94, TRIB3, WDR7

Column: 41537_2024_439_MOESM2_ESM.xlsx-Supplementary_Data_File_S8-Unnamed_2191
Genes (20): CYBA, EMC3, EVC, FZD7, JAKMIP2, JPH1, LRRTM2, MINDY3, MTCL2, NR2F1, PRKX, RPS13, RTRAF, SLC4A4, SPDYA, ST3GAL5, STMP1, TGFB2, TRO, ZNRD2

Column: 41537_2024_439_MOESM2_ESM.xlsx-Supplementary_Data_File_S8-Unnamed_2194
Genes (20): C11orf96, C1QL2, CELF6, CMC2, CMTM4, EMID1, EPS15, HSD17B6, IGF2, LMNTD2, PIANP, PIDD1, PLPP6, PXYLP1, STRIP1, SUZ12, TMEM248, WDR91, WFDC2, ZACN

Column: 41537_2024_439_MOESM2_ESM.xlsx-Supplementary_Data_File_S8-Unnamed_2196
Genes (19): ADGRB3, AGO4, ANGPTL4, ARF6, COL11A1, DIO2, DLG5, DNAJC18, EFS, HPF1, LRRC4C, NKAPD1, PAQR4, PTPDC1, SCRIB, STRIP1, TANC2, TIMM21, TPO

Column: 41537_2024_439_MOESM2_ESM.xlsx-Supplementary_Data_File_S8-Unnamed_2197
Genes (21): AAK1, ALYREF, ASIC3, CCDC88A, DMXL1, DTL, ERMP1, EXOSC10, FAM209A, FZD3, GATD1, GPRIN3, MYO1E, PDLIM3, PGM2L1, PI16, PLS3, PRAG1, RNF24, SMDT1, TRIM5

Column: 41537_2024_439_MOESM2_ESM.xlsx-Supplementary_Data_File_S8-Unnamed_2198
Genes (19): ADGRB3, C1orf21, CSRP2, DRC5, DYNLT2B, FANCF, FOXO6, FZD7, GPAT4, LRRC20, MSANTD4, NRARP, RPE, SAG, SLC35F3, SMPD3, SNAPC3, UBC, VAX2

Column: 41537_2024_439_MOESM2_ESM.xlsx-Supplementary_Data_File_S8-Unnamed_2202
Genes (22): AMOTL1, COL4A1, CSRP2, DGKB, DTX1, ERCC8, FBXO32, HPF1, MEX3B, MPLKIP, NOL4L, NUF2, PALMD, PDZD7, SLITRK2, SRGAP2, SUMO2, TIPE3, TRMT10B, ZNF532, ZNF90, ZSWIM5

Column: 41537_2024_439_MOESM2_ESM.xlsx-Supplementary_Data_File_S8-Unnamed_2203
Genes (21): AMOTL2, AMY2B, DAZAP1, ERG28, FBLN1, GOLT1A, IGFBP4, MARK1, NT5E, NUF2, OSBP2, PLCB1, PLPP3, RUNDC3B, SAE1, SEMA3C, SRGN, TTBK1, URI1, UTP4, VASH2

Column: 41537_2024_439_MOESM2_ESM.xlsx-Supplementary_Data_File_S8-Unnamed_2204
Genes (19): AMOTL2, ASAP2, ATG12, BLTP3B, BTBD8, CLDN10, COL6A1, DDO, DYNLRB2, EMC4, ENAH, OR5AL1, PBDC1, PIDD1, PLK1, RPLP1, SLC9B2, UTP4, ZACN

Column: 41537_2024_439_MOESM2_ESM.xlsx-Supplementary_Data_File_S8-Unnamed_2205
Genes (19): ATG5, CACNA1E, CCNE2, CDK19, CGNL1, CISD3, CTTNBP2NL, DMAC1, EDRF1, FN1, GJB6, INAFM1, ORC2, PDGFB, RASL10B, SLC2A13, STN1, TMEM248, URI1

Column: 41537_2024_439_MOESM2_ESM.xlsx-Supplementary_Data_File_S8-Unnamed_2207
Genes (21): ACTN3, AMT, ARHGEF26, CD300LD, CLMP, FN1, GJB6, GLMN, GOLT1A, GPATCH8, MERTK, MEX3A, NIPSNAP2, PLXNA1, RIMBP2, RTL5, SLC71A1, TMED8, TMEM94, TSPOAP1, WNK2

Column: 41537_2024_439_MOESM2_ESM.xlsx-Supplementary_Data_File_S8-Unnamed_2208
Genes (22): ABHD17C, AP2B1, ATP5F1E, ATP5MC3, CX3CR1, DMAC2, ELFN2, ERG28, FAM217B, FBXL6, FCRLB, GPATCH11, HMCES, MFGE8, NRARP, PRPF19, RASL10B, SC5D, SEC31B, SELENOI, SLC35B4, TIMM21

Column: 41537_2024_439_MOESM2_ESM.xlsx-Supplementary_Data_File_S8-Unnamed_2210
Genes (20): ALDH1A1, ASB1, CACFD1, DDX17, EGLN1, ENOX1, ERG28, GSDME, HAUS5, HCN1, HES6, KIF20A, LNP1, PAXX, RUVBL2, SLC12A9, SLC16A2, SPX, TIMM21, TRAF4
